Paper: PMC7979740
Gene lists read by software from the paper's tables and supplementary files (Rummagene). Names were converted to human gene symbols, whatever the organism studied; row order is not kept.

Column: 42003_2021_1914_MOESM6_ESM.xlsx-Combined_L_C_C_vs_Single_Agent-Unnamed_1
Caption: we compared gene expression between combination and single treatment profiles (Fig. 5e, Supplementary Data **3**)  Supplementary Data 3
Genes (235): ABL1 ADA AHR APP ARHGDIB ATG10 ATG16L1 ATG5 B2M BATF BAX BCAP31 BCL10 BCL2L11 BCL3 BCL6 BST2 C1QBP C1R C1S C3 CARD9 CASP1 CASP2 CASP8 CCL20 CCL3 CCL4 CCL5 CCRL2 CD164 CD24 CD274 CD276 CD3D CD40 CD44 CD46 CD48 CD58 CD59 CD74 CD81 CD82 CD83 CD9 CD96 CD99 CDKN1A CEACAM1 CEACAM6 CEBPB CFB CFH CFI CSF1 CTNNB1 CTSC CTSS CUL9 CX3CL1 CXCL1 CXCL10 CXCL11 CXCL12 CXCL13 CXCL2 CXCL8 CXCL9 CXCR4 DEFB1 DPP4 DUSP4 EGR1 ELP1 ETS1 FCER1G FCGRT FKBP5 FN1 GBP1 GBP5 GNLY GPI GZMA GZMB HFE HLA-A HLA-B HLA-C HLA-DMA HLA-DMB HLA-DPA1 HLA-DPB1 HLA-DRA HLA-DRB1 HLA-DRB3 HRAS ICAM1 ICAM3 IDO1 IFI16 IFI35 IFIH1 IFIT2 IFITM1 IFNAR2 IFNGR1 IKBKB IKBKE IKBKG IKZF2 IL13RA1 IL15 IL1R2 IL2RB IL2RG IL32 IL4R IL6R IL6ST ILF3 IRAK1 IRAK2 IRAK4 IRF1 IRF7 IRF8 ITGA6 ITGAE ITGB1 JAK1 JAK2 JAK3 LAG3 LAMP3 LCP2 LGALS3 LIF LITAF LTB4R LTBR MAP4K2 MAP4K4 MAPK1 MAPK11 MAPK14 MAPKAPK2 MCL1 MIF MUC1 MX1 MYD88 NFATC3 NFIL3 NFKB2 NFKBIA NFKBIZ NOD1 NOTCH1 NOTCH2 NT5E PDCD2 PECAM1 PIGR PLAAT4 PLAU PLAUR PML POU2F2 PPARG PRKCD PSMB10 PSMB5 PSMB7 PSMB8 PSMB9 PSMC2 PSMD7 PTAFR PTGER4 PTGS2 PTK2 PTPN2 PTPN6 RAF1 RELB RORC RTRAF RUNX1 S100A9 SERPING1 SKI SLC2A1 SMAD3 SOCS1 SOCS3 SPP1 SRC STAT1 STAT2 STAT3 STAT5B STAT6 STING1 SYK TAGAP TAP1 TAPBP TBK1 TFRC TGFBR2 TICAM1 TLR1 TLR2 TLR3 TNFAIP3 TNFRSF10C TNFRSF11A TNFRSF14 TNFSF10 TNFSF11 TNFSF12 TNFSF13B TNFSF15 TOLLIP TP53 TRAF2 TRAF3 TRAF6 TYK2 UBE2L3 VCAM1 XBP1 ZEB1

Column: 42003_2021_1914_MOESM6_ESM.xlsx-Combined_L_C_C_vs_Single_Agent-Unnamed_6
Caption: we compared gene expression between combination and single treatment profiles (Fig. 5e, Supplementary Data **3**)  Supplementary Data 3
Genes (37): CCL3 CCL4 CCL5 CD3D CTSS CX3CL1 CXCL10 CXCL11 CXCL12 CXCL13 CXCL8 CXCL9 GBP1 GBP5 GNLY GZMA GZMB HLA-DPA1 HLA-DPB1 ICAM1 IDO1 IFI35 IFIT2 IL2RG IRF1 KLRC2 MYD88 PLAAT4 PSMB10 PSMB8 PSMB9 SERPING1 STAT1 STAT2 TAP1 TNFSF10 VCAM1

Column: 42003_2021_1914_MOESM4_ESM.xlsx-Combined_Left_vs_Control-Unnamed_1
Caption: euthanasia criteria and phenotyped infiltrating immune cells in residual tumors (Fig. 5c, Supplementary Figs. **1**)  Supplementary Data 1
Genes (11): CASP3 CASP8 CXCL12 ICAM2 IFI35 IFNAR2 IRF1 ITGA6 NFKB2 STAT1 UBE2L3

Column: 42003_2021_1914_MOESM4_ESM.xlsx-Combined_Left_vs_Control-Unnamed_6
Caption: euthanasia criteria and phenotyped infiltrating immune cells in residual tumors (Fig. 5c, Supplementary Figs. **1**)  Supplementary Data 1
Genes (179): ABL1 AHR APP ATG5 ATG7 B2M BATF BCAP31 BCL10 BCL3 BCL6 BST1 BST2 C1QBP C3 C4BPA CASP3 CASP8 CCL20 CCND3 CD164 CD24 CD276 CD40 CD44 CD46 CD58 CD59 CD74 CD81 CD9 CD99 CDKN1A CEACAM1 CEACAM6 CEBPB CFB CFH CFI CTNNB1 CTSC CTSS CUL9 CX3CL1 CXCL1 CXCL10 CXCL11 CXCL2 CXCL8 DEFB1 DPP4 EGR1 ELP1 ETS1 FCGRT FKBP5 FN1 GBP1 GPI HLA-A HLA-B HLA-C HLA-DMA HLA-DMB HLA-DPA1 HLA-DPB1 HLA-DRA HLA-DRB1 HLA-DRB3 ICAM1 ICAM3 IDO1 IFI16 IFI35 IFIH1 IFIT2 IFITM1 IFNAR2 IFNGR1 IGF2R IKBKB IKBKE IKBKG IL13RA1 IL1RAP IL2RG IL32 IL4R IL6ST ILF3 IRAK2 IRAK3 IRF1 IRF7 ITGA6 ITGAE ITGB1 JAK1 JAK2 LAMP3 LCK LGALS3 LIF LITAF LTB4R LTB4R2 LTBR MALT1 MAP4K2 MAP4K4 MAPK1 MAPK14 MAPKAPK2 MBP MCL1 MIF MUC1 MX1 NFATC2 NFATC3 NFKB2 NFKBIA NFKBIZ NOTCH1 NT5E PECAM1 PIGR PLAAT4 PLAUR PML PRKCD PSMB10 PSMB5 PSMB7 PSMB8 PSMB9 PSMC2 PSMD7 PTGS2 PTK2 PTPN6 RAF1 RELA RTRAF RUNX1 S100A9 SKI SLC2A1 SMAD3 SMAD5 SOCS3 SRC STAT1 STAT2 STAT3 STAT5B STAT6 STING1 TAP1 TAP2 TAPBP TBK1 TFRC TGFB1 TGFBI TGFBR2 TICAM1 TLR3 TNFAIP3 TNFRSF10C TNFRSF11A TNFRSF14 TNFSF10 TNFSF12 TOLLIP TRAF2 TRAF3 TRAF4 XBP1

Column: 42003_2021_1914_MOESM4_ESM.xlsx-Combined_Left_vs_Control-Unnamed_11
Caption: euthanasia criteria and phenotyped infiltrating immune cells in residual tumors (Fig. 5c, Supplementary Figs. **1**)  Supplementary Data 1
Genes (249): ABL1 ADA AHR APP ARHGDIB ATG10 ATG12 ATG5 ATG7 B2M BATF BAX BCAP31 BCL10 BCL2L11 BCL3 BCL6 BST1 BST2 C1QBP C1R C1S C3 CARD9 CASP1 CASP2 CASP3 CASP8 CCL20 CCL3 CCL4 CCL5 CCND3 CCR1 CCRL2 CD164 CD24 CD274 CD276 CD3D CD40 CD44 CD46 CD58 CD59 CD74 CD81 CD82 CD83 CD9 CD96 CD99 CDKN1A CEACAM1 CEACAM6 CEBPB CFB CFH CFI CSF1 CTNNB1 CTSC CTSS CX3CL1 CXCL1 CXCL10 CXCL11 CXCL12 CXCL13 CXCL2 CXCL8 CXCL9 CXCR4 DEFB1 DPP4 DUSP4 EGR1 ELP1 ETS1 FCER1G FKBP5 FN1 GBP1 GBP5 GNLY GPI GZMA GZMB HFE HLA-A HLA-B HLA-C HLA-DMA HLA-DMB HLA-DPA1 HLA-DPB1 HLA-DRA HLA-DRB1 HLA-DRB3 HRAS ICAM1 ICAM3 IDO1 IFI16 IFI35 IFIH1 IFIT2 IFITM1 IFNAR2 IFNGR1 IGF2R IKBKB IKBKE IKBKG IKZF2 IL13RA1 IL15 IL1R2 IL23A IL2RB IL2RG IL32 IL4R IL6R IL6ST ILF3 IRAK1 IRAK2 IRAK3 IRAK4 IRF1 IRF7 IRF8 ITGA6 ITGAE ITGB1 ITGB2 JAK1 JAK2 JAK3 KCNJ2 LAMP3 LCP2 LGALS3 LIF LITAF LTB4R LTBR MALT1 MAP4K2 MAP4K4 MAPK1 MAPK11 MAPK14 MAPKAPK2 MBP MCL1 MIF MUC1 MX1 MYD88 NFATC2 NFATC3 NFIL3 NFKB2 NFKBIA NFKBIZ NOD1 NOTCH1 NOTCH2 NT5E PDCD2 PECAM1 PIGR PLAAT4 PLAU PLAUR PML POU2F2 PPARG PPBP PRKCD PSMB10 PSMB5 PSMB7 PSMB8 PSMB9 PSMC2 PSMD7 PTAFR PTGER4 PTGS2 PTK2 PTPN2 PTPN6 PYCARD RAF1 RELA RELB RORC RTRAF RUNX1 S100A9 SERPING1 SKI SLC2A1 SMAD3 SMAD5 SOCS1 SOCS3 SPP1 SRC STAT1 STAT2 STAT3 STAT5B STAT6 STING1 SYK TAGAP TAP1 TAP2 TAPBP TBK1 TFRC TGFB1 TGFBR2 TICAM1 TLR1 TLR2 TLR3 TNFAIP3 TNFRSF10C TNFRSF11A TNFRSF14 TNFSF10 TNFSF11 TNFSF12 TNFSF13B TNFSF15 TOLLIP TRAF2 TRAF3 TRAF6 TYK2 UBE2L3 VCAM1 XBP1 ZEB1

Column: 42003_2021_1914_MOESM5_ESM.xlsx-Combined_Right_vs_Control-Unnamed_1
Caption: criteria and phenotyped infiltrating immune cells in residual tumors (Fig. 5c, Supplementary Figs. 11, 1**2**)  Supplementary Data 2
Genes (34): ATG7 B2M CASP8 CTSS CX3CL1 CXCL10 CXCL11 ELP1 GBP1 HLA-B HLA-C HLA-DRA HLA-DRB3 IDO1 IFI35 IL2RG IRF1 ITGA6 JAK2 MAPK14 MAPKAPK2 MBP NFKB2 NT5E PDCD2 PLAU PSMB10 PSMB9 PTK2 S100A9 STAT1 TAP1 TAP2 TNFSF10

Column: 42003_2021_1914_MOESM5_ESM.xlsx-Combined_Right_vs_Control-Unnamed_6
Caption: criteria and phenotyped infiltrating immune cells in residual tumors (Fig. 5c, Supplementary Figs. 11, 1**2**)  Supplementary Data 2
Genes (93): ATG5 ATG7 B2M BCL10 BCL3 BST1 BST2 C1QBP C3 CASP3 CASP8 CCL20 CCND3 CD40 CD58 CD74 CEACAM6 CFB CFH CHUK CTSS CX3CL1 CXCL1 CXCL10 CXCL11 CXCL2 CXCL8 ETS1 GBP1 HLA-A HLA-B HLA-C HLA-DMA HLA-DMB HLA-DPA1 HLA-DPB1 HLA-DRA HLA-DRB3 ICAM1 IDO1 IFI16 IFI35 IFIT2 IFITM1 IFNAR2 IFNGR1 IKBKE IL13RA1 IL32 IL6ST IRAK2 IRAK3 IRF1 JAK1 JAK2 LAMP3 LGALS3 LTB4R MAP4K4 MAPK14 MAPKAPK2 MCL1 MUC1 MX1 MYD88 NFKB2 NFKBIA NFKBIZ PIGR PLAAT4 PML PSMB10 PSMB5 PSMB7 PSMB8 PSMB9 PSMC2 PSMD7 PTK2 RTRAF STAT1 STAT2 STAT3 TAP1 TAP2 TAPBP TBK1 TFRC TLR3 TNFAIP3 TNFRSF14 TNFSF10 XBP1
